Paper: PMC8763521
Source: Rummagene, which extracts columns of genes from supplementary tables. Genes are given as human symbols even where the study used another organism, and not in the table's order.

Column: ECAM2022-2471927.nxml--Gene
Caption: top 10° values as the core target of the network; see Figure 10 and **Table 2**  Core targets and network topology parameters (top 10)ALBAKT1IL-6TNFVEGFACASP3EGFPTGS2CXCL8MMP9
Genes (10): AKT1 ALB CASP3 CXCL8 EGF IL6 MMP9 PTGS2 TNF VEGFA
